Source: Rummagene, which extracts columns of genes from supplementary tables. Genes are given as human symbols even where the study used another organism, and not in the table's order.

Genes (10): APC, ARID1A, DNAH2, EPHA5, KMT2A, KRAS, PIK3CA, RBM10, RNF43, TP53
Column: fmed-11-1494952.nxml-TABLE_1-Unnamed_0

Paper: PMC11789685
